Source: Rummagene, which extracts columns of genes from supplementary tables. Genes are given as human symbols even where the study used another organism, and not in the table's order.

Genes (9): ADAMTS12 ERCC8 GNB5 IGF1R MINDY2 NSUN6 PLAG1 SLAIN1 SPACA3
Column: fgene-09-00522.nxml--Unnamed_5
Caption: 13 QTL, Montbeliarde had 2 QTL, Normande had 1 QTL. As presented in Table **5**  Lead SNP variants at 16 QTL for statureNearby gene—FAM63BGNB5SLAIN1NSUN6PLAG1SPACA3U2; ARLL4DERCC8ADAMTS12IGF1R

Paper: PMC6232291
